Paper: PMC9248408
Gene lists read by software from the paper's tables and supplementary files (Rummagene). Names were converted to human gene symbols, whatever the organism studied; row order is not kept.

Column: noab302_suppl_supplementary_table_s2.docx-0-Gene
Caption: single genes in recurrent tumor cells, a number of stem cell-related genes were identified (**Supplementary Table 2**)  Click here for additional data file
Genes (30): OLIG2, SOX5, ID1, NES, LHX2, PROM1, PTN, NOTCH1, SALL2, HES6, POU3F2, L1CAM, KLF15, SOX21, PTPRZ1, SOX8, HEY2, RFX4, SOX1, BMI1, CITED1, CD44, MSI1, POU3F3, SOX2, VAX2, MYCL, NANOG, ASCL1, OLIG1

Column: noab302_suppl_supplementary_data.xlsx-Upregulated_genes-genes
Caption: genes with significant differential expression in recurrent tumor cells (1769 upregulated and 497 downregulated, **Supplementary data 1**)  Click here for additional data file
Genes (1577): HSPD1, PPP1R37, AP2B1, ACTA1, PEG3, ASPM, ASB6, EIF2B2, ACAD9, ATAD2, H2AZ2, IRS2, NR2F1, HTATSF1, ZBTB7A, PPP2CB, HSPA1B, PSMC6, DPM1, DNMT1, CTCF, RHEB, NOM1, PRPF40A, KAT6A, DENND2A, UPF1, SLC38A2, RTL6, S100PBP, AHNAK, ATP6V0E2, TMUB2, ELAVL3, BAIAP3, EXOC4, CPSF7, GPSM1, SLC35H1, PLEC, VDAC1, SMC4, SEMA4D, CNGA3, APC, CCDC14, DLL1, SIN3B, GRIPAP1, SLC7A6, MAP4, TDRD15, SGSM2, HS6ST1, TNFRSF1A, GAPDH, SREBF1, DCAF7, CDC37, PEG10, CORO2B, APP, NRDC, GPAM, KLHDC8A, ECE1, SCRN1, ATXN7L3B, EPHA3, FSTL1, UBE2C, LRWD1, PSME3, EP300, DKC1, OLIG2, ARFGAP3, SOX2, PLPPR4, GPATCH2L, WDR55, SAFB, ATP1A1, MCF2L, TRIM8, PRRC2A, ZMYND8, SEC24C, VCP, WDR27, HSPA9, HMGCS1, MIS18BP1, INPPL1, PKD1, CREBBP, ARHGEF1, TM9SF4, ARHGEF2, RCC1, PARP6, LMNB1, ID4, S100B, PRKDC, ARHGAP1, F11R, PLOD3, ZNF280D, VAMP1, EPB41L2, HIF1A, ACSL3, ELOVL2, SACS, KLF13, EID1, PPP1R9A, DDB1, NELFA, MARF1, ATP1B3, HACD3, DDX3Y, CHERP, CTNNB1, MEGF8, AAR2, ZNF251, SKI, CDC42BPB, BMS1, CRAMP1, MBD3, TRA2B, PIGG, PBXIP1, KLHL42, LRRC23, PNMA8A, KDM5C, DMRTA2, HRK, TNFRSF19, SORBS1, THOC2, ZNF195, JPT2, ABCF1, AFF3, TRIM28, TNPO2, MLC1, SLC35A4, PABPN1, NDUFS2, ZMIZ2, BRD4, SREBF2, ZRANB2, GIGYF2, PDCD6IP, CCDC9, CBX2, PTPN23, KLHDC2, INSYN1, WDR82, WASL, PNN, BAZ1B, COL9A3, ADNP, CDC50A, EHMT2, RNF20, RPRD1B, MYO1C, CNOT3, MGAT5, NFKBID, SLC27A3, SCAF4, UPF2, GTPBP3, MRC2, RTN3, PHC2, DCTN1, DDX51, DDX39B, CSE1L, NONO, NADK, CDK11B, TENM1, TUG1, DCAF15, TMEM131, CSPG5, CYB5D2, TRUB1, GTF3C1, CHMP6, OSBPL3, INPP5E, SBK1, DNM2, RBM4B, EIF3E, WSB2, EXOSC10, CLU, CDCA5, GABBR1, KDM3A, HES6, KIF5B, RTN4, CAMSAP2, UBR1, MT-CO2, GOLGA2, DMPK, SF3B2, BSDC1, SDE2, SQLE, CLIC4, MYO9B, SCFD1, SEC13, ITGB8, RHOQ, GNAS, ADO, PCNT, ITGA2, SPAG9, INS, GANAB, SMARCC1, MEOX2, ATP6V1A, AIF1L, PSME3IP1, U2AF2, TBC1D10B, LRRN1, CAMK1D, MTDH, ETV5, MTA2, DUSP10, NAA16, DTX3, PPFIA1, CDH2, AGRN, SLTM, CDK2AP1, TRIP6, COL4A5, CSNK2A2, TADA3, GTF2A1, LUC7L2, SLC7A1, KCTD7, OLIG1, FUBP1, EEF2, MAP2, ST14, MICAL1, HNRNPUL1, ENO2, PRRC2C, POLE3, NCBP2, PCDH17, PEA15, VASH1, TMEM132A, F2RL2, MARS1, PAPSS1, DDX23, MKNK2, GLUL, ANKRD11, ATXN7L3, RTL8C, PTGS1, BTBD2, PUM2, RIF1, YBX3, KAT2B, TTC21A, AMH, RNF213, MAP10, CENATAC, RECQL4, REPIN1, CLSTN1, PMPCA, EMC1, SLC1A3, HNRNPA3, KMT2D, RBM25, SFPQ, STX16, STK11, NRBP2, LRRC37A2, FAM20C, FNBP1L, TTC31, QRICH1, TUBGCP5, PIK3R4, UPF3A, ASF1B, ARMCX3, MORF4L2, ARHGEF11, MRPL35, MLLT1, CAMSAP1, ZNF18, UBR7, MTX1, DHTKD1, CREBZF, DYNLT4, FLYWCH1, MBD6, CKAP5, NXF1, FXR1, SACK1D, UBE2H, PLK3, USP7, ATN1, IPO9, DPYSL5, MRPS18B, TRIM4, EIF4G2, AP4M1, ZNF692, ATF4, SPARC, KDM1A, DPYSL3, HNRNPAB, QKI, MATCAP1, GDI1, AGT, WDR6, PPP1R12A, FN3KRP, ITGA7, CBX3, SLC12A9, GTF2I, TAF15, IMPDH2, SEMA6A, ERV3-1, MT-ND1, ITGB5, RNF216, ATXN2L, RBPJ, HCFC1, EEF1D, ACTN4, NPDC1, OTUB1, MAPK8IP1, MT-ND5, HDGF, CYCS, ZNF558, CTPS1, EME2, EIF4A2, ZCCHC8, SEZ6L, AGO2, MEF2D, TP53I13, USP48, CRY1, PSRC1, WDR1, CCAR2, HSPB1, ZMYM4, TPM4, SEZ6, SON, APLP2, RNF40, OGFOD3, CDK5RAP2, EDNRB, INKA2, ARFGAP1, DGKA, NCAPD3, PEAK3, FAM50A, GPRC5B, CLDN15, CDK10, GNL2, RANGAP1, PA2G4, NIPBL, UROD, CHST2, H1-0, TSC22D4, TRMT1, ZNF622, YTHDC1, ATP6V0C, UHRF1, TSLIG3B, SYTL5, SLC44A2, PRMT2, ARHGEF40, ZFC3H1, ATG9A, XRCC6, NT5DC2, ELN, GRSF1, PARP1, TP53BP2, ECSIT, TARDBP, CCT6A, WLS, FNBP4, COPB2, RAF1, ATAD3B, AMPD2, HLX, IDH1, PNMA1, GAS2L1, FIGNL1, ACIN1, TM9SF3, C19orf25, RFX5, METTL3, HIP1, DCLK2, ZNF75A, KHDRBS3, MYORG, DDX56, CPAP, KCTD3, ARID1A, HDAC7, MAT2A, STAG2, ATG2A, GOLM1, NES, EIF3L, ZNF791, PRPF8, NFIX, PUM1, GOLGA7, AGFG1, SGCB, RSRC2, TMX2, ASXL1, ARC, RBM6, TMEM43, DPAGT1, SDC3, GTPBP1, MTA1, ARF4, ENC1, RANBP2, CNDP2, PTCD3, TNRC18, LUC7L3, ROCK1, SPATA20, CMTR1, TECR, MCM3, LMO4, CNOT11, DGKD, ARL6IP1, UTRN, SNX11, NR1D2, MSMO1, RBM14, PTPRS, ZNF532, IFFO2, BTAF1, MTCH1, NADK2, CC2D1A, CENPO, FASTK, CTDSP2, SMG7, EPHA4, TBC1D12, CDC25B, VKORC1L1, CALR, PPP6R2, NELFCD, FAM193B, HMGXB4, HACL2, TIMELESS, MARCKS, PI4KB, INTS1, NCAPD2, MAP1B, METRN, PTPRZ1, LFNG, CCT3, SETD2, FLII, ADGRE5, SNRNP70, MMP14, RCC2, THBS3, WNK1, MT-ND4L, MYADM, CPSF4, SRSF5, RMP64, TBCD, IGFBP5, PTPN11, NOLC1, NR2E1, TAGLN2, ZNF789, STAT3, MTHFD1, PLXNB2, NECAP1, NAP1L4, DENND4B, ID2, ZFYVE21, OSBPL11, LSS, SMPD4, CLDND1, RTF1, EMILIN2, BCAN, ENTPD6, VEGFA, ASCL1, TYK2, TNK2, DNAJB2, PIK3C2B, SLC22A17, FABP7, SEPTIN11, AP3D1, NLGN4X, ALDOC, PTTG1, ANXA6, KPNA1, USPL1, FBXO5, COG4, POU3F2, PAF1, TIPARP, GARS1, SYVN1, EWSR1, KMT5A, SETDB1, PCM1, TMEM145, RPL7, SH3PXD2B, SAPCD1, SYNCRIP, XPO6, USP11, AASS, METTL17, PER1, PABPC1L, BOD1L1, CEP295NL, GMPR2, PRKCSH, BRD2, TMEM183A, HNRNPA1, EIF4G1, MCM4, ELOA, IRAK2, PLEKHG2, GART, GAPDHS, SREK1, GNL3, NAT10, TPR, PRDM2, RRM2, BCS1L, ZMAT1, PCF11, SOX21, RIMS4, AFDN, SCAMP1, MT-CO1, TIMP2, CCNB1, SHMT2, TRIM56, LRIG1, HNRNPD, FHL1, TGOLN2, KCTD15, PPT1, NCOA6, COPG1, SPARCL1, CD2BP2, HK1, TTC14, HEG1, PRRT2, ZNF266, ATG4B, KARS1, CSNK1D, DDR1, EFS, ERF, C21orf58, GJA1, C2CD5, RASA3, NUP153, TTC3, PRPF38B, MAN2B1, ATRX, DDX3X, TOP1, CIC, YWHAE, CCNL1, CUL1, PFAS, TROAP, ATP11C, MKI67, ZNF711, RIMKLB, ACTR5, FOXRED2, FOSB, UQCRC2, C5orf24, PRRC2B, MT-ND6, ANKLE2, RPRD1A, ZC3H18, COL16A1, KIF3B, HNRNPH3, SNX5, ARHGEF6, E2F1, ARHGAP4, SMG5, RBM22, LIMK1, DICER1, AK4, NEIL1, LANCL1, SPTAN1, JAG1, SOX8, PHB1, LAMB2, GNG7, NAGK, PIAS4, GATM, CDC42EP4, POU3F3, PABPC1, TUBA1B, ZFY, MIER3, TRIM44, P4HB, TERF2IP, DENND5A, FAF2, IQSEC1, PLAT, MYH9, XPOT, ZWINT, CWC25, NUP210, CDH4, PTPRA, VAV2, CORO7, PTDSS1, MBD1, ARMCX2, SF3A2, NAA50, CNR1, NSD2, CRKL, ECT2, ADAM22, DDX49, RGL2, OGT, DIDO1, XPO1, WDR74, NUDC, IRF1, SMARCA4, SOX12, GAL3ST4, PPP1R9B, MLF2, NUFIP2, GIGYF1, SCNN1D, DYNC2I1, PRKAR1A, ZBTB10, CCN4, RBMX, RPN1, GNS, CUL7, CBX6, TSPYL2, MED13, WIPF2, DHX9, MAML2, BHLHE40, UBL3, ZNF827, LRRC14, PTTG1IP, NEMF, PIMREG, PAXBP1, SMARCC2, BIRC5, AURKA, CPNE1, ARFRP1, FBXO9, SGTA, MCM7, TRABD, ADD1, HYOU1, MAFG, SUSD6, BCL2L1, DCAF5, MAGED1, FGFR1, MSL1, SUPT5H, ARID4A, MEPCE, TP53BP1, ATP2A2, MRPL32, CBX5, PFKM, PLPPR2, PSMD6, LRBA, GLYR1, HSP90B1, SLC6A8, FADS1, TOB2, NAV1, IPO5, BICD2, KCTD5, FTSJ3, KANK2, UBAP2L, SAPCD2, PLEKHH3, ARAF, UBE2NL, SLC25A23, THOC1, PTBP1, RGMA, PHIP, INF2, TNFRSF21, GNAO1, CLK1, KDELR2, HMGN2, USP14, TFG, TACC3, WDR26, FKBP3, KHSRP, HSPH1, ADGRB2, SLC16A1, NPRL3, ZC3H7A, COLGALT1, CHD6, BPTF, RXRB, VGLL4, RAB6B, APC2, SAFB2, NLK, NOTCH1, UBXN6, ARHGEF4, NOTCH3, EIF4H, TUBGCP6, SELENON, TCERG1, GGT7, PGGHG, DDX39A, RTL5, CHST14, NTHL1, USP42, MSI2, DCHS1, UBTF, PREX1, OFD1, RIOX2, GOLGA4, PAN2, FSCN1, POMT2, SPIDR, RFX4, TENT4A, IFFO1, DOK5, ANKRD36C, DDX17, GPR148, CFAP119, HIRIP3, FOXO1, GPM6B, EHBP1L1, GOLGA1, KIFC1, COLGALT2, IK, STRN4, PYGB, ZDHHC18, CANX, OGA, NRBP1, TNKS2, NKTR, ABHD10, TSPAN3, AEBP1, KPNB1, PHF1, DYNC1LI2, KMT2B, PPP1R10, PITPNA, ARRDC1, CNP, PSMD2, BICD1, GFAP, ZNF436, FOXG1, HDAC5, TET3, MYEF2, ARHGDIA, FEZ1, TUBB2B, ARFGAP2, RMDN3, MED14, FOXF1, NACC2, BRWD3, MTFR1, MAP2K1, ILF3, PNISR, PTGFRN, SERINC3, CCT5, TNRC6A, ANLN, NDRG2, PABIR2, MMP2, SAMD4B, SLC4A2, PIP4K2B, ADAM15, CRYAB, CLCN2, RIPOR1, PGRMC1, ADNP2, NARS1, NUCLEOLIN, YWHAG, KIF22, SF3B1, MOB3A, TRIM47, FAM161A, PRMT1, CBX4, DNAJB1, KIF20A, GPS1, TFB2M, PSMD7, HNRNPA0, DOT1L, SEPTIN9, ABAT, DDX42, UBR5, MYCBP2, EXOC3, DUS3L, TUBGCP2, HJURP, DDX41, TXNDC9, HNRNPA2B1, MECR, P2RY11, DDX54, AKAP8, ANAPC2, NEMP1, NCAPG, RSRP1, CHST10, BSG, SENP2, BCHE, LEMD3, ITPRID2, JUP, UNC50, GOLGB1, ZNF664, IL27RA, PI4K2A, ETV1, DCAF1, EGR1, ADCYAP1R1, BMP7, HNRNPM, SEPTIN2, FAM168A, LTBP4, TPX2, SOX9, TTYH3, FAM184A, AKAP17A, DHX38, MIA3, MTSS2, PBX2, PPP1R15B, SUN2, CRYZ, ZNF146, ACLY, ARHGAP45, SLC7A5, DVL3, APLP1, RBM26, ERGIC3, JOSD1, CADM4, MT-ATP6, FASN, MAGED4B, SEMA6D, ENGASE, NOAZFP, FAT1, TEAD1, AARS1, GOLGA8A, DUS1L, ARHGEF7, CSNK1G2, MKRN1, USP5, PTMS, PPP1R12C, QARS1, SCAMP4, FAM76A, SENP7, CCAR1, DDX27, NFKBIB, NOP56, DTX4, ZDHHC23, INTS14, MAGEF1, ZSCAN18, CDK16, CD46, RRP9, AKAP9, KLHL14, GNAI2, SMARCA5, CARHSP1, RBM33, MACF1, PRTFDC1, CKAP2, TNFAIP3, TMEM62, IGDCC4, OS9, GOLGA8B, MICAL3, CCND2, PODXL2, TCEAL9, USP10, UBN1, PTN, BMP1, TMEM9, SPPL2B, NKAPD1, IP6K1, RRBP1, YLPM1, TP53, BPNT2, RAC1, PURB, PLXNA3, RRP7A, EIF3I, SV2A, SUCO, CLASP2, ZFAND5, ADGRG1, IGF2BP3, LAPTM4B, DDX5, GUSB, ARK2N, PKM, ZKSCAN1, HOXB3, SPRED1, CDK2, AKT2, SMYD5, RAB18, TRIM9, RB1CC1, PRP4K, LMNA, HGS, LARP1, HEXIM1, DPH2, G3BP1, CAPN15, UBALD1, OXCT1, PDZD4, SLC39A6, MDC1, SORT1, TCF3, SOX4, SPRY2, ADAM9, SCRIB, DDX55, PLXNA1, FAXDC2, WHAMM, CDK12, CDC20, CDC42EP1, TCF12, SETD5, MKRN2, MT-ND2, DDAH1, ZNF551, SENP5, NSFL1C, SCARA3, ZC3H3, HNRNPC, THRA, LRATD2, GRK2, CDKN2C, CLTC, KMT2C, SYNGAP1, BEX2, BEX3, HNRNPR, LRP1, CPSF1, FUS, CCDC97, BEX1, CELSR2, ZNF274, RNF10, FAM111A, EIF4A1, CHD2, MT3, FBRS, NGRN, ZNF841, SNX4, GORASP1, PPP5C, AFF4, CHST3, FKBP10, DNAJB11, CD276, VPS36, VTA1, SRI, CALM2, ADGRB1, DNAJC13, XPR1, ATP5F1B, NUAK2, TUBA1A, PBRM1, IP6K2, ACSS1, NR4A1, UBA1, SERINC1, ATP1B2, ESYT2, BOC, OSGEP, TMEM86B, MT-CYB, BRD1, PLCG1, UTP18, GPR173, BDP1, CDH24, CAND1, KLHL5, NFYB, ACAP3, RAD21, ZNF212, REEP4, UBA5, KCNQ2, MCL1, CCNT1, ZYX, CASC3, TLE2, SEC31A, FLNA, SMARCD2, RBM5, CHD7, PARP14, SELENOO, CHD8, PGAP6, ARGLU1, DAG1, NDRG1, TRIB2, DMTF1, TUBB4B, EIF3A, WASHC4, SUGP2, ATP13A1, TRIB1, CDCA7L, SURF4, IQGAP1, EMILIN1, NFAT5, EPM2AIP1, DDX24, GOLGA3, CDC16, SRSF11, AZIN1, KIF21A, KDM2A, HECTD4, PCDH9, ANKIB1, VEZF1, NPTXR, RPN2, ZNF207, CELF1, PMPCB, CKB, GCN1, OR6C65, BBS2, MTREX, L3HYPDH, PRDX1, ITPR2, LAMA5, SRRT, DNM1L, ZC3H7B, FGFR3, TATDN2, ZNF608, YJU2B, UBXN7, ADAR, TOP2B, ARF3, KNOP1, SDR39U1, GAK, ANKRD17, NCDN, P2RY1, CSAD, MT-ND4, SMC1A, PTPRF, EIF3B, PAQR6, ZNF217, UBP1, LENG8, NOTCH2, ENO1, RASSF2, EFHD2, VPS13C, MT-ND3, CAPN2, DXO, RAD23A, TCP1, IGFBP2, ZNF292, MIMS2, MAN1B1, HNRNPK, NOP9, TADA1, NAXD, NAA60, STRIP1, LIG1, FYTTD1, PGAM5, KAT2A, FFAR1, POLM, ZNF667, PDPN, ZNF512B, MSH6, FOXM1, AP5Z1, DYNLL1, IRGQ, VANGL2, BAG6, HUWE1, SP8, ZHX3, CPSF6, MAPRE1, CALM3, SRSF7, NUCKS1, C5orf15, SUN1, YKT6, PARP2, PEDS1, STT3B, RHOT2, LONP1, NFKB2, SEPHS1, CDK9, MED12, PKN1, WAC, ZMYND11, SRPRB, NTMT2, CABIN1, NCOA2, LTN1, THOP1, RELB, SCD, SRRM2, DENND11, TMOD1, PHF10, MAP4K4, METTL9, MLEC, TNS2, LSM14B, DDX1, HERC1, YTHDF3, SETD4, OBSL1, PRPF6, PLEKHM2, LRRC58, ACADVL, H2BC10, HLTF, SYT11, PRPF3, FZR1, SPTBN1, PPIA, MCAM, INTS3, SMARCD1, PCBP4, SNRNP200, TIMM44, ISY1, TLE1, AKAP11, HMCES, KCNA2, PLXNB3, OSBP, GPRASP1, ANKZF1, EIF2AK1, GNA11, NASP, SFSWAP, FKBP9, NKX6-1, SETDB2, LMF2, CS, RFC5, NSMF, PIP5K1C, SDF4, SF3B3, SKA3, PRR14, KIDINS220, NAA35, NRF1, CDK6, SEC61A1, TUBB, MIDN, TMEM259, MPHOSPH10, PFKL, KCNJ4, LMNB2, SSRP1, PCNA, ENTPD4, LINGO3, KDM4B, BRAT1, GAP43, FAHD2A, ZEB1, ESR2, ATP2C1, CELSR1, DLGAP5, KPNA2, FMNL1, LSG1, MICALL2, HIP1R, CALCOCO1, IGF2R, MAPK8IP3, MT-CO3, POU2F1, GUF1, DPH7, OPA1, TXLNA, SLC4A4, SMARCD3, BIRC6, EEIG1, POLD2, EIF2B1, DNAJC2, GBF1, KRI1, KLHL21, SAMD1, GSK3B, RALA, HIC2, SKP2, PCDHGC3, POLDIP3, SYDE1, NUDT16, SRSF4, PFN2, GNL1, PPARD, TRPS1, TNKS, TBC1D23, CAPRIN1, RTCB, PNMA2, WARS1, NCAN, DNAJC25, CHL1, CCNL2, ATP6V1B2, ZNF638, CHTOP, SEPTIN8, TMEM129, ZNF3, ZBTB47, CENPF, REV3L, ASAP1, JUN, ELL, ANKMY2, OGFR, YWHAZ, EIF4EBP2, GNA12, PCMTD2, ATAD2B, TOP2A, STMN3, PFKFB3, KHDC4, NKIRAS1, HIPK1, NCAPH2, CREB5, ZCCHC24, MAP7D1, DNAJB12, ACYP1, SQSTM1, CYTH3, TMEM150B, LZTS2, CDK5RAP1, CERS2, LIME1, CBX1, UMAD1, ZFAND3, TAF11, MTCL2, CTNNBL1, JAM3, TNPO3
